Paper: PMC13665046
Gene lists read by software from the paper's tables and supplementary files (Rummagene). Names were converted to human gene symbols, whatever the organism studied; row order is not kept.

Column: v1.xml-Table_1-Gene_Symbol
Genes (27): CCND1, CCNT2, B3GALT6, CXADR, ZFAND5, MRPL57, EEF2K, B4GALT4, TM9SF4, PGGT1B, MRPL16, FTO, JADE2, VPS26B, COQ8A, PAK1, ACOX1, PRRC2B, SUPT6H, BEND3, ATXN3, DVL2, RABEP1, TPPP3, SERPINE1, POU2F1, PABPC1

Column: v1.xml-Table_4-Gene
Genes (5): SERPINE1, CCND1, TP53, IGFBP3, TBP
